Source: Rummagene, which extracts columns of genes from supplementary tables. Genes are given as human symbols even where the study used another organism, and not in the table's order.

Genes (28): ACTB ADSS2 AFM APOA2 APOA4 APOC1 APOC2 APOL1 C1QA C9 CFI CRP DCD F12 FGA HDAC4 ITIH2 KNG1 LBP MASP1 ORM1 ORM2 PROZ RBP4 SAA1 SERPINA3 SERPINA5 TF
Column: copd-16-1497.nxml--Protein_Name
Caption: samples compared with convalescence samples (|fold-change| > 1.3; q-value < 0.05; Figure 4A and **Table 2**)  The 29 Proteins That Were Differentially Expressed Between AECOPD and Convalescence SamplesCRPSAA1FGADCDLBPC1QAORM2KNG1C9APOC1PROZORM1SERPINA3CFIAPOA4IGHEAPOC2HDAC4ITIH2MASP1F12SERPINA5ACTBTFAPOL1RBP4ADSS2APOA2AFM

Paper: PMC8183188
